Paper: PMC6008072
Source: Rummagene, which extracts columns of genes from supplementary tables. Genes are given as human symbols even where the study used another organism, and not in the table's order.

Column: japplphysiol.00953.2017.nxml--Unnamed_0
Genes (5): ACE, ACTN3, AGTR2, HIF1A, KDR
